Paper: PMC11284102
Source: Rummagene, which extracts columns of genes from supplementary tables. Genes are given as human symbols even where the study used another organism, and not in the table's order.

Column: Table1.DOCX-0-Gene
Genes (122): ABCD1 ABCG5 ABCG8 ACAD8 ACADM ACADS ACADSB ACADVL ACAT1 ADA AGL AHCY ALDH7A1 ALDOB APOB ARG1 ARSA ARSB ASL ASS1 ATP7A ATP7B AUH BCKDHA BCKDHB BTD CBS CPS1 CPT1A CPT2 CYP11B1 DBT DDC DLD DNAJC12 ETFA ETFB ETFDH ETHE1 F9 FAH FGFR3 G6PC1 GAA GALC GALE GALK1 GALNS GALT GAMT GATM GBA1 GCDH GCH1 GJB2 GJB3 GLA GLB1 GLDC GNMT GNPTAB GUSB HADH HADHA HADHB HBB HEXA HLCS HMGCL HPD HSD17B10 IDS IDUA IVD L2HGDH LDLR LDLRAP1 MAT1A MCCC1 MCCC2 MLYCD MMADHC MTHFR MTR MTRR NADK2 NAGLU NAGS NPC1 NPC2 OAT OTC PAH PC PCBD1 PCCA PCCB PCSK9 PHGDH PHKA2 PNPO PRODH PSAT1 PSPH PTS PYGL QDPR SGSH SLC10A1 SLC22A5 SLC25A13 SLC25A15 SLC25A20 SLC26A4 SLC2A1 SLC37A4 SLC6A8 SMPD1 SPR TAT TH UGT1A1
